Source: Rummagene, which extracts columns of genes from supplementary tables. Genes are given as human symbols even where the study used another organism, and not in the table's order.

Genes (5): PC, OCA2, GC, ASAH1, TBXT
Column: 12916_2022_2444_MOESM1_ESM.xlsx-ST1-chemo_drug; 12916_2022_2444_MOESM1_ESM.xlsx-ST2-chemo_drug
Caption: A total of 5**1**  Additional file 1: Table S1. Clinical characteristics and molecular biomarkers at baseline in all enrolled patients. Table S2. Clinical characteristics and molecular biomarkers in patients with paired samples at baseline and after two treatment cycles. Table S3. The individual gene mutation list of all samples in this study. Table S4. Univariate COX analysis of biomarkers at baseline. Table S5. Gene mutations at baseline correlated with clinical outcomes of ICIs plus chemotherapy. Table S6. Comparison of clinical characteristics between patients with bITH-up and those with bITH-stable or down

Genes (266): CTNNB1, ROS1, QKI, ERCC4, H1-2, PIK3CA, XPO1, SH2B3, ACVR1B, TMPRSS2, EZH2, PLCG2, KDR, MRE11, INHA, CCND2, SMARCA4, MSH6, KRAS, BCORL1, IL7R, CALR, NF1, TP63, DDR2, BRINP3, TRIM58, ARFRP1, CSMD3, XRCC2, PAK3, GNAS, H3C3, NCOA3, NOTCH2, MAP2K1, TSC2, PIK3C2G, SOX10, PRKAR1A, PRKN, FGF19, AR, CYLD, PHOX2B, CCND1, NTRK2, H3-5, SMARCD1, ALK, EPHA7, FOXL2, NSD1, KEL, FGFR3, IRS2, KMT2D, FAT1, BCL6, PMS2, MLH3, BRIP1, INHBA, NTRK3, SLX4, EP300, FANCD2, ERBB3, FOXP1, FANCG, FGF6, NSD2, SETD2, TSC1, ERCC2, NRG1, FUBP1, NOTCH3, MGA, SOX17, ABL2, KMT2C, GRIN2A, FLT4, MYCN, MDC1, ERBB2, CBL, ESR1, JAK1, CDKN2A, H3-4, FANCM, FGFR4, KEAP1, HSD3B1, AXIN2, TERT, BLM, ARID1B, P2RY8, FGF10, IRS1, INPP4A, PDGFRA, KLF4, MDM2, MEN1, PIK3CG, MST1R, EED, H3C6, TP53, PTEN, TSHR, CDK12, JAK2, STK11, ARID2, ERG, MET, FH, LYN, FGF4, KAT6A, EMSY, ATM, POLE, DNMT3A, RET, CDKN1C, TMEM127, EGFR, MAP3K1, TCF7L2, ERCC5, PTPRT, H3C2, MSH3, IDH2, MPL, DNAJB1, RPS6KA4, MSH2, VHL, PAX5, TBX3, MTOR, FANCC, FLT1, LATS1, NKX2-1, STAG2, KDM5A, MCL1, NOTCH4, SPEN, RAF1, SRSF2, HNF1A, FGF14, PPM1D, ZNF217, FGFR1, EWSR1, PGR, BCL2L2, STAT5B, IKZF1, PIK3R2, SPTA1, MAP2K4, ERRFI1, HSP90AA1, WRN, RPTOR, MAGI2, B2M, PRKDC, BRD7, GABRA6, RB1, LRP1B, NBN, VEGFB, MYOD1, TOP1, EPHA2, STAT4, FYN, FGFR2, IFNGR1, PTPRD, FGF12, SNCAIP, ALOX12B, RICTOR, MLH1, RAD51B, JAK3, EPHB1, H3C13, YES1, FANCA, HRAS, MITF, EPHA5, RAD51D, BRCA1, PDK1, NUP93, MAP3K13, FLT3, PALB2, CHEK2, PREX2, CARD11, FOXO1, RUNX1T1, ATR, TET2, ERBB4, FANCI, STAT3, CSF3R, GRM3, RNF43, GSK3B, EPHA3, AXIN1, AKT2, KMT2A, NFE2L2, NF2, ARID1A, NEGR1, NOTCH1, SMARCB1, RPA1, ABL1, MYCL, SDHA, ATRX, POLD1, MEF2B, AMER1, BRCA2, PIK3CB, APC, AURKA, KIT, RECQL4, AXL, CHD1, CHEK1, BBC3, ZNF703, TEK, KDM6A, CIC, NCOR1, PBRM1, FGF3, H3C4, CSF1R, TOP2A
Column: 12916_2022_2444_MOESM1_ESM.xlsx-ST3-gene

Genes (19): NFE2L2, ROS1, FAT1, EP300, ERBB4, POLD1, RB1, SPTA1, TP53, FLT1, BRINP3, KMT2C, KMT2D, LRP1B, KEAP1, STK11, EGFR, PREX2, FANCM
Column: 12916_2022_2444_MOESM1_ESM.xlsx-ST5-Gene

Paper: PMC9335993
